Gene lists read by software from the paper's tables and supplementary files (Rummagene). Names were converted to human gene symbols, whatever the organism studied; row order is not kept.

Genes (221): ANPEP, CPED1, CACNG8, HMCN2, ANKRD6, DCAF8L2, SCUBE1, DUSP9, CES1, SHD, DPYSL4, CACNG5, DDN, UBE2L6, NDRG4, PRKCG, COL1A1, GRIK3, MAPT, LY6H, GSTA2, KCNC3, ADGRE2, COL9A2, CD74, ASIC1, TNFRSF1B, SLC18A2, PIANP, TEX13A, TSPY4, SYT11, ZDHHC22, COL8A2, IRX6, HES4, REM1, RORC, CACNG7, PLIN4, HBA1, COMP, BCAN, PAX1, ELAVL3, ABLIM3, NOS2, ALOXE3, CACNA1A, CAMK2N2, EPOP, TGM2, NKD2, CYP4F22, NPTX2, LAMP5, NMUR2, SYT5, MLXIPL, EEF1A2, ZCCHC12, GRIN2B, GCK, RPRML, GPRIN1, ELFN1, TFR2, ESPNL, GNG13, RHBG, SGSM1, RCN3, NPAS1, TINAGL1, CPLX2, TMEM59L, SOX18, CDH6, HSPA2, FMOD, CCDC184, SUSD3, COL5A3, CGREF1, GAL3ST1, HS3ST6, NCAM1, DIRAS1, FXYD7, JUNB, RP1, HLA-F, DUSP8, WNT11, LPAR5, LRRC32, PTPRU, PRKCB, HMX1, SLC38A4, COL20A1, CHGA, HSPA12B, ANKRD13B, GFRA2, PADI1, RTBDN, GALNT16, TRIM46, CILP2, CACNA1G, UNC5A, CHRNA4, DNAAF19, PMEL, TESC, KCNH3, AIPL1, FCER2, STX1B, PYY, SLC8B1, MMP16, DLX3, KIFC2, SPATA31A1, TSPAN7, PTGS1, GABRD, GBP5, ENOX1, SERPINB9, NEFM, SLC16A3, FOXN4, DPYSL5, PLPPR3, BHMT, CEBPA, CD8B, PPFIA3, CASZ1, SLC22A17, C1QL4, SEMA3B, STAC2, PKP1, ENTPD2, RAB26, KIF19, MATK, DNAH3, TTC9B, SCRT1, FOXF1, ZNF716, EDN2, SLC13A5, RBMY1A1, SOX3, PCBP3, CPLX1, ADGRB2, P2RY2, RRAGD, SRRM3, PNMA5, PDLIM3, TMEM121, ATP2C2, CDKN1C, KCNAB3, GALNT18, KCNQ2, SPATA31A6, KCNC1, NXF2, ONECUT3, ICAM5, CRABP1, GOLGA8N, PAX5, DHRS2, CBARP, CSPG4, CRB2, PRSS35, PLEKHH2, CACNA1C, CLDN3, CHRM4, F12, SLC7A10, CELF5, SCN1A, SLFN13, ABCD2, CHRNB2, DCAF8L1, NRXN2, ATP8B3, LRFN1, SCN3A, CACNA1B, CAPN6, RADIL, CDH22, CLIC6, DGAT2, ST8SIA1, NEURL1B, KCNH4, FAM171A2, SLITRK4, CPNE5, VCX3A, FRRS1L, ATP1A3, MAPK8IP2, PLIN5, GPAT2
Column: 13148_2021_1223_MOESM11_ESM.xlsx-C_-_RNASeq_Quisinostat-sorted_data_log2_1_5_FDR_p-value_0_05
Caption: to identify epigenetic effects beyond the postulated modes of action (Fig. 2A, Additional file **11**)  Additional file 11: Table S1. A Raw data of mass spectrometry analysis of histone modifications given as peptide frequency (n = 3). B Corresponding bar charts to (A) scaled to histone peptide frequency of 100%, 10% and 1%. C–I RNA seq data given as fold change compared to solvent control (log2) as well as DAVID functional annotation analysis for C Quisinostat, D JIB-04, E Chaetocin, F MZ-1, G LP99, H PRT4165 and I GSK343

Genes (20): LYPD1, DPPA3, HORMAD1, SMAGP, LYST, LRP1B, PAPPA, PTCHD4, AK4, LRAT, CALCR, IL13RA2, DRC8, RGS4, EIF3CL, GAD2, CCDC141, CAP2, NAV3, TTN
Column: 13148_2021_1223_MOESM11_ESM.xlsx-C_-_RNASeq_Quisinostat-Unnamed_10

Genes (81): SMIM43, ZIC5, SOCS3, CD36, YAF2, PCLAF, HMOX1, TBX2, PLAGL1, NBPF20, PRTG, ERG, TBX3, PTHLH, CCDC85A, INPP4B, TMEM52B, LRRC4C, TNFSF8, RPL3L, LCT, DNAH3, SOX6, PDGFB, GATA3, DLX5, CLEC4C, LRRN3, TBC1D9, ESX1, ZIC2, ANKRD1, GAB2, CA3, OLR1, CDX2, SOX3, DIO2, ZNF664, POU3F2, ZFHX3, BHLHE22, RUNX1, SOX5, DLX6, SERPINB3, ACTC1, OLAH, AMOT, SERPINB4, ACSM1, PAX3, SLITRK6, CCDC92, CLIP4, AHNAK, NLRC3, BCL6, COL2A1, FILIP1L, DCDC2, DNAH12, MAP2, RORB, MEIS2, NPTX1, GSG1, SOST, FLRT3, CHD7, AGTR1, MBNL2, COL8A1, GATA6, USP3, ACE2, DUSP4, FRMD4B, BASP1, ZNF436, PRKD1
Column: 13148_2021_1223_MOESM11_ESM.xlsx-E_-_RNASeq_Chaetocin-from_sorted_data_log2_1_5_FDR_p-value_0_05

Genes (14): SEMG1, ARHGAP40, CPLX2, ADAM33, ATP1A2, LRAT, ADGRA2, TIMP4, SLC13A3, CASQ1, ADORA1, RGS4, POU2F3, TMEM132B
Column: 13148_2021_1223_MOESM11_ESM.xlsx-E_-_RNASeq_Chaetocin-Unnamed_10

Genes (39): VEGFA, IL21R, TAC1, TXNIP, ATP2C2, ADM2, SLC6A9, KIF1A, ASNS, HRK, GJD3, DDIT3, ARRDC4, GNG13, SESN2, FLNC, NPIPA3, NPPB, GDF15, ALDH1L2, THRB, ULBP1, AKNA, SEMA3B, DDR2, CEBPB, SLC1A4, PCK2, LAMP3, DDIT4, RIMS3, BHLHE40, TRIB3, COL20A1, JDP2, RHOB, SGCG, DHRS2, PABPC1L
Column: 13148_2021_1223_MOESM11_ESM.xlsx-G_-_RNASeq_LP99-sorted_data_log2_1_5_FDR_p-value_0_05

Genes (48): OR52A1, CLEC4D, CSMD1, LRP1B, MT-ND4, SPRY3, PDE1B, MT-ND3, KCND3, POU2F3, ADAMTS4, CLEC6A, RAB3A, LEFTY2, IL13RA2, SAMD3, RGS4, MT-CO3, NCKAP1L, FGF19, MT-ATP8, DPPA3, LYST, CBR3, MAGEC1, CSH2, TOX3, MT-ATP6, GDF3, HAS2, CST1, MT-CYB, APLNR, EIF3CL, ERVW-1, GAD2, GLIPR1L1, KLHDC8A, CNR2, TERF1, GOLGA6A, MT-ND2, GJA5, MT-ND4L, SPN, CMKLR1, APLN, UMODL1
Column: 13148_2021_1223_MOESM11_ESM.xlsx-G_-_RNASeq_LP99-Unnamed_10

Genes (35): OLR1, MMP3, CD44, MMP10, SPANXA1, ALOXE3, CPA4, TIMP3, GDF15, GPRC5A, FLNC, SEMG1, DHRS2, TGM2, GATA3, ADAMTS9, HAND1, MMP1, EEF1A2, ANK1, GLIPR2, NPB, ANXA1, SPANXB1, ACE2, NPPB, COMP, SPANXC, CLDN10, DIO2, POSTN, KCNJ2, CDKN1A, PLK2, COL9A2
Column: 13148_2021_1223_MOESM11_ESM.xlsx-H_-_RNASeq_PRT4165-sorted_data_log2_1_5_FDR_p-value_0_05

Genes (7): SULT1A4, PPFIA4, EIF3CL, DPPA3, BST2, PCDHGC4, DPPA5
Column: 13148_2021_1223_MOESM11_ESM.xlsx-H_-_RNASeq_PRT4165-Unnamed_10

Genes (83): GADD45A, PTPRN, DLX2, FOSB, ABHD4, ADM, TMEM200C, KIF1A, PKD1L2, PLAU, PPP1R15A, TLR6, BHLHE40, TAC1, FOSL2, ZFP36, FTL, TNFRSF12A, RRAGD, RBM11, RRAGC, SERPINE1, NUAK2, KCNJ2, ULBP1, ARRDC3, RBM20, HDAC9, PLEKHA7, MCOLN3, PSTPIP2, UPP1, EMILIN2, NAB2, SOCS3, JUNB, AMOTL2, MAFF, KLF6, MAP1A, GADD45B, SRXN1, ZHX2, IRS2, RHOB, ZNF165, LIPG, THBS1, DDIT3, DMRT1, RUNX1, MRNIP, CCR7, NXF2, HSPB8, SAMD4A, JUND, ADAMTS9, ANKRD1, EMP1, VGF, KIAA0319, GNG13, CD44, IFIT2, FOS, UAP1L1, NDRG1, TWIST1, SQSTM1, DUSP1, TRIB3, CSF1R, HRK, GATA2, GDF15, JUN, NLRC5, STX3, NUPR1, FOSL1, ATF3, IL11
Column: 13148_2021_1223_MOESM11_ESM.xlsx-I_-_RNASeq_GSK343-sorted_data_log2_1_5_FDR_p-value_0_05

Genes (78): EVPL, ESRRB, CCDC80, GOLGA6D, LYST, POU2F3, FGF19, EPHB2, TUBB4A, MAP2K6, ATP2A3, TRPC5, HAS2, FBN2, CDK18, ABCA4, ABCA1, PPP1R1B, PDE1B, SCNN1B, RGS4, DND1, MYH2, PCDHGC4, EPHA4, GDF3, TMT1A, LRP1B, LMO1, HAPLN1, GMPR, NCKAP1L, SLC52A3, NR5A1, IL13RA2, DPPA3, FCGBP, TLE6, TCL1B, GAD2, EIF3CL, FGF4, BBOX1, ACKR3, CLEC4D, SYNE2, CLEC6A, PPP1R17, SPRY3, SYT12, TMOD1, CORO1A, MT1H, KLHDC8A, CBR3, HMCN1, BST2, MYB, APLNR, OPCML, TOX3, DES, JAML, UMODL1, HOXB1, TMEM215, INPP5D, IRX4, SCUBE2, HTR1D, FGF23, HOMER3, C1orf94, CMKLR1, SULF1, VIL1, KHDC3L, CNR2
Column: 13148_2021_1223_MOESM11_ESM.xlsx-I_-_RNASeq_GSK343-Unnamed_10

Genes (12): PRKD1, ACE2, SAMD3, CD36, DHRS2, HDAC9, CSF1R, DDIT4, PRKCB, EIF3CL, FOS, GAPDH
Column: 13148_2021_1223_MOESM12_ESM.xlsx-B_oligonucleotides-Gene
Caption: Letter sizes correlate with − log10 (p value). For more data, see Additional file **12**  Additional file 12: Table S2. A Studied cell lines including appropriate culture conditions. B Sequences of used oligonucleotides. C Epi-drug solvents and suppliers. D Used antibodies

Paper: PMC8742467
